Source: Rummagene, which extracts columns of genes from supplementary tables. Genes are given as human symbols even where the study used another organism, and not in the table's order.

Genes (1959): SF1 PUM1 ENTR1 ITPRIPL2 TREML1 MTG2 FAM168A TBC1D16 RER1 MAT2A UBN2 SSR3 ASPN IQSEC2 DNAJC21 LMBRD1 LPAR5 GSAP USO1 UHMK1 FMNL2 CCDC12 UGGT2 MAML2 PLSCR1 SPP1 MMD ZC3H15 TBL1XR1 CCDC90B FAM162A P2RX4 EIF4G2 TENM4 SUPT3H TTC23 NUP42 KANSL1L AIG1 ARL8B HMGB2 HLA-DQA2 EPHB2 LONRF3 GALC CPEB2 RNF135 PARVG MAP2K4 PCGF6 ACOT11 MAP3K4 ZBTB41 NUAK1 SCAF8 SLC25A40 RPE HECTD1 RPA3 TBC1D12 ENY2 USP45 KYNU CAMTA1 CDH23 USP9X TOR1AIP2 NDUFAF2 FAM20C SENP2 ACSM3 NFE2L2 ABCB7 SRP19 CYFIP1 UQCC1 ZFYVE16 CRYBG3 AIDA TNS3 PGD SPG21 DIS3 ATP2C1 ARHGEF7 PIK3R5 PPIL4 FMNL3 HAVCR2 IER2 SPATA7 ENTPD5 NEK11 CAPG SAMD4A ZFAND5 NOTCH2 LRRC74A KIF1B BNC2 TALDO1 ZMYM4 AP4S1 SLFN11 HLA-DOA PI4K2A OSER1 MTHFD2 RUSC2 S100A11 GPR160 ZNF76 ZCWPW1 SLC26A5 EEIG2 WASL GRIK1 ANKRD13C BCKDHB PSMG2 PALS1 PIGU SNCA YWHAH DRAM2 CLN3 TRPV4 PLEKHA1 PLIN2 ABI1 ALDH2 DOP1A PSMD12 WDR19 SLC9A8 WNT2B EXOSC7 ST3GAL6 NDUFB6 HMGN2 RNF103 ZNF397 C1QB ST7L SMAD4 ME3 BCKDHA DNASE2 TCAF1 SMARCA5 DUSP10 ABR PRNP HIF1A SPIN1 PSMB2 CCNT2 SLC4A5 ACSL3 C6orf89 SH2B1 KNOP1 HTRA4 SLC11A2 MAN2A2 TLR7 LACC1 DHRS7 DAZAP2 ZFP90 RANBP10 SREK1IP1 NDUFS1 CBR3 SLC33A1 MAFB SMURF1 NOAZFP EMC2 MPC1 TMEM165 SPMIP2 KCTD7 CMKLR1 CHP1 TRIM37 UBR5 CLTA ZNF850 ADNP2 MRPL19 AKR1B1 ZNF84 VEZF1 CD164 NR2C1 KCNJ5 YME1L1 CLOCK POT1 RB1 CDCP1 BLTP3A APOOL GNG7 ADPGK GOLT1B GCNT2 PHF8 H6PD MBNL2 TMX2 POLR1D PLEKHO2 PKM SENP3 TBC1D8 MACC1 ALDH1A2 YBX1 ZNF529 DENND5B TMEM230 OGN RIMKLB MAP4 TCOF1 AMFR DDHD1 CBR4 GSTCD B4GALT5 FTH1 TBC1D2 POGK AZIN1 SLC25A19 BNIP3L CTSC FAM20A TCAIM ERO1B IPO7 SLC71A2 MED6 ACBD5 TBK1 ATP6V1H ANXA2 MAPK6 ALMS1 PPFIA1 MICU1 TDRD3 SPART ATP6AP2 ZNF100 SLC25A33 FHIP2A TESK2 PACRGL SLC15A4 NR6A1 SLMAP VEZT COX20 ECHDC1 DNAJC3 PSMD14 AZI2 ARPC5 TBC1D32 SYNC GAREM1 ATP6V1E1 CD74 RNMT SP1 MDFIC TPGS2 ETV5 ELL2 EFCAB11 HSD17B4 OSBPL9 GOLGA3 FANCL ALDH3A2 BBS5 ARF4 MOSPD2 SETD7 DHX8 MINDY2 GMFB HSDL2 TSTD2 ZNF433 CD276 DHRS3 GCLC PPHLN1 TBC1D23 SFXN4 MYDGF PLBD2 CYTH3 GKAP1 ORC3 TIMP2 EPM2A TADA2A ITGAV CMTM3 MS4A7 SLC38A6 MYOF SREBF1 IGSF6 SPATS2L MRPS16 DRG1 CDYL2 MLH1 RRM2B TANK MINK1 ADAM17 TIMM17A LSS PKD2 WRN AP1AR RHOA SLC35G2 GABPA NFU1 TMEM39A KANSL3 MALSU1 ANKRD26 KIFC3 UEVLD AZIN2 CEPT1 TCF7L2 ARMC10 PLA2G7 SMU1 CAPS2 ARFGAP3 POLR3C CTSH NEURL1 GASK1B GLUL DCBLD1 STK38L ATP1A1 CALM2 USP14 COPB1 DTWD1 RNF115 BBIP1 CGGBP1 SHOC1 ASAP1 RDX YPEL5 GK MTF1 INTS13 HNRNPA1 CATSPER2 FANCC ACTR10 AFF4 IP6K2 TFEC PFDN1 ST14 CPVL C1QC SIRPA TMEM268 ZNF410 LILRB4 RAB5A ALDH7A1 ELMOD2 FBXO9 PRDM10 GALNT11 ATP9B PLD1 SESTD1 TRIO PTBP2 PEX13 PNO1 NR1D2 UPF3A TLE3 FGFR1OP2 BMP2K KCNC3 NEU3 RASL10A CTIF TFEB RELB HIBADH ATIC CPNE3 TMEM192 TSC22D2 PLAU TRIM13 MTMR2 PTBP3 TWSG1 DOCK3 WDR47 PDAP1 CAMSAP2 RASAL2 STRN3 ITGAD OSBPL3 ATP2A2 DNAAF4 GPATCH2L CCNG2 CLN6 SSBP4 NDUFB9 CDIN1 ADCY3 ABCA1 HS3ST2 APBB1IP FAM168B RGS12 UBE2E1 HPS4 SNAPC3 TCEA1 WDR12 ANKRD6 SSH1 HINT1 SWAP70 GAB2 TFDP2 SLC8B1 MR1 ITM2B SORT1 MTBP ZC3H13 UBE4B MBD1 BCAP31 CCDC28A ALKBH3 SNX14 EIF5 ATL2 EFCAB13 OSTM1 SMAD2 NOD1 DCUN1D4 PLXNA1 NOTCH2NLA NCBP3 INTS7 MRPS6 RUFY3 SLC29A3 TMEM266 SERP1 LGALS3 SLC16A4 MAPKAPK5 SUMO2 GRN NEDD4L AGO1 GPR34 NFKB1 ATF4 ODR4 GTF2IRD1 CALU DPYSL2 PSMA3 TMEM62 PUS10 LAMP1 CD84 LYPLAL1 MTREX RBM47 MRAS DUS2 ASPHD1 MAPK10 MB21D2 WDR27 MARCHF3 PRMT9 FECH HERC2 APOE LAPTM5 UBE2E2 KATNA1 EDC3 PAQR3 FSD1L INKA2 RABEP1 SLC31A1 EMC1 PITPNB AQP11 PRPF40B SCRN3 UBXN2A FNDC3A ABCD3 FCGR3A LRP1 SPCS2 SAT1 CEP83 FLVCR2 ULK2 APP GOLM2 KLHDC2 MAP3K2 PCCB KDSR KIF16B PPIP5K2 GPNMB CHCHD2 MAP1LC3B MOB3B PIK3AP1 DHX29 TRMT11 INSL6 AXL TMEM59 NUP58 ATXN3 ZNF519 FNDC3B MTCH2 ADGRG2 ZNF322 BTG1 PLXDC2 TRIQK ZMAT3 TMEM144 MTRF1L MICAL1 TMEM33 APH1B ARHGAP24 MRPS35 ATP6V1G1 SRGAP1 ACVR1 TMX1 SMIM14 TFCP2L1 MRPL3 ARHGAP17 PTRH2 SLC25A43 ZNF577 FKBP3 CPM SLC25A13 KLHL6 SRP9 UTP18 CXorf38 ZNF561 KLHDC8B MSR1 VPS37A CDKL5 DZIP1L GSK3B PLAG1 ATP6V0A1 ATF5 TBC1D9B BCAP29 OCIAD1 GCFC2 MAP4K3 CD68 RALA ATP8B1 AKAP19 MYO1D RAP2A UGCG SREK1 SLC36A1 DYRK4 SQSTM1 HEXA RABGEF1 ERLIN1 CENPC CCT8 ZNF451 AMDHD2 LDB1 DDX24 EEA1 RAC1 SNX30 WIPI1 TANC2 CNNM2 SLC1A4 TAX1BP1 CHPT1 NAP1L1 FMN1 SMARCAD1 SLC20A2 OSGIN2 VEGFB PYGB CP DTWD2 SHFL TTC21B COMMD9 RAB37 PRKRA RAD51B ACVR1B EIF2S2 NPC1 NSMCE2 SLC38A7 ST18 LEPROT HTRA1 RAB6A KCNQ3 EIF2D FAM177A1 P2RX7 RAB12 RNF111 MRPL57 ABCC5 CAPRIN1 WDR43 ZNF302 ZNF81 PLEKHA5 TTI2 KRAS MAPK8 ORC5 ATP5MG ATG2B TIGAR ASCC3 CSPP1 COPG1 SLC25A17 DNAJC9 DDX31 CHCHD6 GGA1 NHLRC3 SQOR OSBPL1A SCFD1 ATG14 PGM3 ZCCHC14 MPZL1 ENO1 CLCC1 AP5M1 CDV3 DNAJB6 VPS54 RECQL MCM9 KLHL24 PPWD1 CTSO PCNT TSEN2 RMDN2 CLIP4 PSMD11 ARHGAP21 FAH RABL3 PI4KB FGD6 EIF1 C3 MYO1E BTBD1 UBE2B PSMD2 DSCAM RRAGB BLOC1S2 DAAM1 PGGT1B TM6SF1 SPPL3 RABGAP1 MXI1 KHDC4 TP53BP2 LACTB BRD8 ELMOD3 GTF2A2 LARP4B CLASP2 USP46 DEAF1 SLC16A10 ARL13B LDHB TADA1 BEAN1 HPSE ZDHHC21 FBP1 PLAGL1 TP53INP1 ENO4 ARMC9 INVS ZNF717 UQCC5 LIPA CBFA2T2 DHX32 APC CYSTM1 DDX18 UBA3 DPEP2 CAMSAP1 ZNF804A SNX7 SERBP1 PPP2CA ZC2HC1A PMPCB LAMP2 SPIRE1 PLBD1 ALPK1 OLA1 TTL LPXN TRDMT1 CREBRF HLA-DQA1 SFMBT2 DDHD2 SLC25A29 CPSF6 MRPS5 TSC1 SPRED2 GGA2 ELP2 DPYD TAF1D COX5A DNAJC25 ZNF438 DENND6A TMED4 MRPL20 ATXN2 ARMCX3 NLN SLC25A3 CCDC47 SYT17 LARP1 COMMD3 DHX35 ZNF532 SLC17A5 FBXL3 REDIC1 BICD1 RMND1 TEX10 NECAP1 LITAF TTC1 RIC1 FAM50A ZNF124 PDCL SMS PLXNC1 ITPA GSDME MORF4L1 MIMS1 ATAD1 TEFM UFSP2 PAQR8 PLD3 FYTTD1 MGAT1 SHLD2 BCAT2 TOM1 PIK3C3 CLPTM1 NHSL1 RAB39A CNOT7 SLC25A36 COQ4 UBE2F BCL2L1 CFDP1 ADH5 RSPH3 RNF170 FPGT MTMR6 DYNC1I2 MTCP1 TMEM140 ATL3 ACCS TIAM1 HIKESHI DICER1 ATP6V1A SNRNP70 CORO2A C3orf38 UBR3 LSM7 SLC16A3 DOCK1 EIF2S3 MPV17 ATXN1L CEP95 TNKS SLC1A3 ZNF589 ZNF706 TARDBP GNB4 PWP1 ATP6V1D MIS18BP1 EIF4A2 ATG7 WDSUB1 AMZ1 CANX C3AR1 CD63 ANAPC4 DNAJA3 EXOC1 LTBR MIPEP PIK3CB NAA25 PCCA PCTP RASSF8 UBA2 HLA-DRB5 SKIL MAPRE1 KLHL7 SRA1 ACTR1A CERT1 DTNB ARHGEF11 SNTB1 UBXN2B NSMAF NFKBIA MTERF1 SLC25A32 IFT88 C5orf24 ADAMTSL4 MFN1 MGST3 HP1BP3 SLC31A2 BLZF1 SMNDC1 IPPK SDCBP MSH6 MMS19 DSC2 ZDHHC2 MITF POFUT3 EPB41L2 SPNS1 RHBDL2 TNFSF13 PNPLA7 CMSS1 TCHP FARP1 ANKH MPP1 AGPAT4 METTL14 PPM1L MORF4L2 TRIM26 SH3PXD2B LZTR1 CAPN7 SLC23A2 OMG PIK3IP1 CLN8 FBXO30 STX7 TUBGCP5 ARFIP1 PXDC1 SLC37A2 MDM2 KPNA1 TRPM7 DNM1L PLEKHM3 SLC35F5 CDC16 POLA1 CLHC1 SEPTIN7 CCDC50 MICU3 KATNBL1 SETMAR FERRY3 OTUD4 IFT122 BRI3BP GLYATL1 GNG10 PHC2 AHI1 TTC8 GPRIN3 PWWP3A APEX1 WARS1 FPR3 FAM135A CHM PAPSS1 HGF ZC3H7A SEC61A1 SORBS3 TMEM117 AKR1A1 PPFIBP2 ZNF664 DMTF1 TPRG1 LDLRAD3 STPG2 BAIAP2L1 OLR1 REEP3 TMIGD3 KIF13A HPS3 GCN1 NADK2 MFSD1 EIF4H ARL6IP6 SLC30A5 RNF217 RAB32 RRAGD SAR1B SLC9D1 MRPL13 ILKAP AMBRA1 KPNA4 RNF11 PSMA4 GAS2L3 CTNNB1 NCBP2 RLIM ZBTB43 EIF2B3 NAV1 C9orf72 BASP1 DNHD1 IFT74 SLC22A15 NCEH1 WDFY1 RAD21 ZNF431 RNF19B RUFY1 NDUFB1 ZNF654 ZNF254 ZFX PPARG WASHC5 CELF6 TMEM51 DONSON BCLAF3 RTTN SLC43A3 DENR TTC7B LEO1 TTC33 TPP1 SH3RF1 ZNF140 REEP5 METAP2 FNTB HLA-DQB1 SNX29 GTF2I NBPF1 NFE2L1 SEC61B PAFAH1B2 DENND4C C1QA CCNDBP1 EOGT ITGAX MTA3 WBP11 XYLB SCARB2 PPP4R2 SWT1 SHTN1 APPL1 CDC50A AP4E1 SAP30BP NARS1 YTHDC1 ALCAM RHOBTB1 TTLL4 SEC31A XPNPEP3 KRR1 LARP4 TRPM2 CLEC7A SNX1 PSMD5 LAP3 GPR137B PXK ETNK1 IDS PCNP CDADC1 ZNF618 WBP4 DSE USP40 RELT ABCG1 ZNF248 EEF1AKMT2 TXNDC15 PSMB7 RBM27 PRLR CHD9 CLCN6 RAB1A ZYG11B MEF2B SKIC3 GFM1 SLC30A9 FLCN CYP4V2 ZNF449 PDE8A CTNND1 FXR1 LSR ATG3 TBC1D17 CLCN3 NRDE2 ITPRID2 RCC2 PURB COX4I1 FCER1G SPCS3 DCTN2 STX6 PTPN23 CCNYL1 UNC13B PLAUR RNASEK SH3RF3 DST NME9 RIOK3 ABL2 SH3GLB1 TEX2 ACACB CPLANE1 APOC1 TMEM163 GSTO1 TXNL1 CTSD MTHFS PTPN1 HSPA4 SPAG9 PGBD5 HMGCL SHPRH LRRC57 SCAMP1 INTS2 XPOT TMBIM6 KCTD3 TRAPPC11 PRKN IFNGR2 MED23 TRAPPC13 PHLPP1 COPB2 ZNF280D RPS27L SLF2 CCDC171 POR FHIT GNA12 MTCH1 PMM2 PPARGC1B HDAC2 CD83 TIMM44 EFR3A PEAK3 GGCX CCDC92 SRFBP1 TCF12 DDX47 ZNF559 BARD1 ISY1 KLHL42 PNKD SLC67A1 CPA6 SLC35D4 ERLEC1 HMGXB3 DARS2 ZNF43 ZDHHC17 RAD23B VPS26A PJA2 FTL FAM76B SLC41A2 SLC18B1 ATP6AP1 PARP12 RPN1 KLHL36 DNAJC8 LRRC40 VRK2 STX18 BMF GFPT1 SAT2 ESD SLC3A2 ESR1 IFI30 KTN1 SAMSN1 VASH1 CDC73 ARPP19 HNRNPA2B1 ALDH1A1 ATP5F1C DCAF13 SMCO4 TLK2 ZFY DNAJB11 STX12 NDUFV2 ME2 SLC5A3 SNW1 UBE2W DENND2B TRHDE FBXW2 LRRC4 NAA20 CDK14 WSB1 SPDYE5 HTR7 LRPPRC SLC15A3 MTUS1 QSER1 DOCK4 SSBP1 HCFC2 SEC13 HLA-DPA1 TLN2 NCKAP5 IFNAR1 PLEKHA2 TKT DLEU7 ILK SUDS3 NDFIP1 NKIRAS1 DDX52 EYA2 PABPN1 TIMMDC1 EXOSC10 DCAF6 C3orf62 NPC2 SCIMP NT5C FCHO2 UBTD1 ANKS3 HLA-DMB PEBP1 CYBRD1 NCOR2 TIMM23 FPR1 HSPD1 ZBTB44 RMDN1 PTPRJ MAP3K20 RTN4 DDI2 MGST2 TMEM87A MMP2 FNIP1 NF1 HAUS2 SLC25A24 TDRD7 ATG4C EYS FRRS1 LANCL2 FBXO25 OCRL NUCKS1 CD58 ARL6IP5 TUBA1B HM13 CASP6 ENTPD1 ARIH2 AK2 C11orf58 CCPG1 NDUFA2 PLEC PHC1 HNRNPM KLHDC3 PDCD10 HMOX1 ZNF528 MARCKS TSPAN14 CEP170 CIP2A HNRNPDL SGPP1 RNF13 MYCBP POLI FAM120C KLF7 KHNYN HNRNPK GBE1 RIPK2 SLC27A1 SOAT1 CHSY3 IBTK PHF6 CEBPB ST13 NAGLU HEXB ACOT9 DCUN1D1 AVIL FKBP15 ZFYVE26 NUP133 PSMB1 DYNC1LI2 CAPN1 IRF8 GPD2 RHOBTB3 ARG2 AHR ZFYVE1 HBP1 VWA8 TRAF3IP2 INO80 NIPSNAP2 EIF4EBP2 THAP12 PCMTD2 ANP32B SLC35B4 CC2D2B ACP1 SPPL2A INSYN2B BHLHE41 ASB8 COQ2 HDGFL3 METAP1 CEBPZ PSME4 EIF3M PDE4B RAD17 TDG DOCK7 EIF1AX CLN5 TTYH3 MTR RASGEF1B MTMR7 WDR91 ADCK1 SMAD7 AAMDC IDH1 TGFBR1 ZRANB1 FMO5 YTHDF3 DNAJC15 DMXL2 KCNMA1 ATP1B1 VPS41 STXBP3 ZC3H11A COX17 NEK6 DEK ASPH ARL5A DHRS9 LRCH1 OMD ABCC3 C2CD3 CCDC146 FTCDNL1 VPS8 BIRC2 EXT2 AOPEP ASRGL1 KDM1A TMED10 ANAPC10 PALLD SKI ANAPC7 KPNA3 FNIP2 TG FMR1 FHAD1 LGMN RNF175 UBL3 AP3M1 ZSCAN5A LMAN1 EXOC5 RAB20 SPATS2 SNX4 ABCB10 ATP5F1A TRIM14 ACBD3 AP1B1 ZBTB4 ZC3H12C MAPK1IP1L DUSP16 GNG5 LYZ NUDT4 PSMC1 XIAP FASTKD2 PPARD BMPR2 ANKDD1A CASP7 DNAJC2 PDE5A ZNF37A PSMD1 SNX24 SCIN SETDB2 HSD17B14 CSGALNACT2 FCGR1A SPDYE2 PNPT1 PDIA6 ASAH1 ZNF264 LATS2 RNASEH1 ZDHHC3 STARD9 PADI2 SRSF10 SETD4 IFITM10 NIPAL2 ATP10D IAH1 B3GALNT1 PABPC4 SEPTIN10 XPO7 TFG SCRN1 BTN2A2 SUSD6 PRKAR1A GFM2 NEK10 SUSD1 CUEDC1 DDX42 FKBP14 PIK3R1 RPP30 COPA TLR5 HADHA ANXA5 MYO9B CTPS2 ZNF326 AFG3L2 ARHGAP10 APIP AKAP7 USP31 PCMT1 RNF14 RHOQ FRMD4A NUP188 PBX3 NADK PPARA NUPR1 PRKAR2A LEMD3 KIF5B MSL1 FUCA2 MAPK9 CLIC4 GLDN IL18 ANGEL1 ERI1 USP49 SFT2D2 VPS35L CTSL MAX MACROH2A1 LNPK UBE3B SOCS6 YIPF1 SMURF2 CXCR4 FILIP1L RHEB UQCRC2 PDCD6IP GABARAPL2 KATNAL2 LRRC69 DAPK1 GAL3ST4 ACSL1 CTSB CNTLN MIA3 SRSF3 KCNK13 FAM204A SUCLG1 DDIT3 EPG5 PTPN12 PRMT3 FBXO7 RARS1 NECTIN2 LYRM2 SGK3 DARS1 BSDC1 BCL6 SASH1 NAB1 SMAD5 SEL1L RALBP1 RPS6KA2 ZNF814 CLMN SMAP1 P4HB ANKMY2 MICAL2 RDH11 DCAF10 FAM149B1 MFF SMARCE1 NMD3 GAA TM9SF2 GOLIM4 RASA1 FAM110B FN3KRP GATAD1 SLC4A7 NFIC RNLS SIPA1L2 ECPAS SNRNP48 APTX KRABD4 CRYZL1 JPT1 CSDE1 UBE2V2 LIAS RSRC1 SEM1 NBN ACER3 MYO9A IMMP1L MMADHC PLA2G15 EIF4E LPL TMEM50B VPS4B FARSB CUL5 ERC1 USP22 CCNT1 ESF1 ELP6 AASDH SCPEP1 PCBP2 INO80D MAP3K7 CD2AP PPM1A SCP2 HTR2B LSM8 TREM2 HDX CARF TXLNA PRKD3 SEPTIN2 MGLL TPD52L2 PTPRO TMF1 SH3PXD2A SIN3A DHX9 SLC47A1 CEP89 RUBCNL ATP6V1C1 MAPKAPK2 LHFPL2 GUSB ANK2 SS18 GALM MUC20 MIDEAS GANAB LARS2 NUMA1 RNF144B STK3 ECM2 RUFY2 SPATA1 GLRX NNT RGS1 PDE8B L3MBTL4 GXYLT1 CEBPD RAB21 SANBR LAPTM4A TMT1A MAP4K5 RBMS2 ARF1 B3GNT5 IGF2R NDUFB8 GOPC TULP4 VDAC1 SMIM8 CPEB4 IQCH GM2A ATF7 CENPP TICAM1 CREG1 WDR11 DLD CD81 HERPUD1 LRRC58 CAND1 UBTD2 HPS5 ELOC STS CBX1 SEC24D CDK6 SLC68A1 ZCWPW2 NABP1 CADM1 CCDC82 CLK4 RWDD3 HMGN3 ERCC6L2 DRC8 FAXDC2 PPT1 DLGAP1 GPCPD1 VAPA ADAM9 EIF4E2 SERINC1 JHY PDSS1 PRKCE SEC23A RBX1 ZC3H14 NT5C2 COPS8 UFM1 TTC3 NDUFS4 SIAH1 PTPDC1 NPL ZZZ3 RNFT1 KMO MRPS18C IPO11 POMZP3 ANKRD10 MAP3K12 FOCAD RANBP2 IST1 ATP6V1B2 INTS12 SLC8A1 EIF4B KMT5A MIGA1 RAF1 TXNRD1 BLTP3B SCRG1 RPRD1B UBAP2 JKAMP MBD4 DOP1B LRPAP1 ALG9 PLK3 LARS1 CLPX MCF2L2 TMEM184C EDDM13 GAB1 IFT25 TNPO1 ABHD12 MTHFD1L FGGY FKTN MERTK MAPKAP1 PSAP OSGEPL1 SRGAP3 LRRC41 TASP1 STAT3 LIMS1 UBA6 EML4 TSHR PTPN9 GPSM2 NRP2 MLX DENND5A TRIM23 FAM217A WIPI2 ORC4 LPIN2 CPNE2 SDS CRLS1 PSMC2 CEP57L1 CTNNA1 MAST2 FAM114A1 CTTNBP2NL GPR107 ATF2 CORO1C TK2 CMPK1 FAM184B QKI ITCH MED14 RASGRP3 NUP107 SLC36A4 TRAFD1 SCARB1 WWC2 SCN1B CSTF3 FAM76A CD9 CCDC125 ANOS1 RNF141 AHCYL1 LARP1B DRC2 ABI2 EPS8 LY86 RMC1 ZNF783 WASHC2C CTSZ CNBP CDC14B ACAD11 NEK1 SLC25A25 EML1 MRPS28 SORL1 SLC11A1 ANO10 SDC3 LTA4H HS2ST1 SGPL1 SLC2A13 PI4K2B G3BP1 RPL7L1 XPA CYP27A1 ACOT13 EEPD1 B3GNT2 MGAT4A RNF145 RNH1 SEC24A UBQLN1 SDHB UFL1 SDCCAG8 C5orf15 SMPDL3A TRAM1 FAM120AOS UBE3A HLA-DRA RAP2B MROH7 BICD2 NCKAP5L PTGR1 CDC42BPB ZRANB3 CD300LF MKRN2OS PCNX4 AGL DEXI KPNB1 TUBA1C C5AR1 NSRP1 GNPDA1 FRS2 RYK PTGER4 HAUS1 BRAP VTI1B LUC7L2 ERMAP NR1H3 ATP13A3 TRNAU1AP FAT2 SEC63 TBCK PNPLA8 AGAP3 VGLL4 USP12
Column: 41467_2025_62964_MOESM10_ESM.xlsx-Macro17-gene

Genes (2451): GSS BCAT2 LAMP2 TUBA1C PRKCI SPDYE1 CYFIP1 ARHGDIA STIP1 PFN1 CHLSN ANKRD26 B4GALT4 STXBP3 SKIL CCPG1 GCNT7 KATNA1 TMA16 HSPA9 AP2M1 ARRDC4 RAP2C SWT1 DENND2B UTP25 SLC25A51 UEVLD TTC19 NCAPG2 ITGAX PPFIA1 APEX1 ENOPH1 SLC36A4 RNASEK PPIL4 PPP1R15A AKAP19 MTCP1 PRMT9 UBXN2A SYPL1 HNRNPDL ALG9 ZNF577 RPN1 SLC46A2 PRNP TIMM44 ALDH1A2 LIMS1 POT1 GSTO1 NQO2 PRXL2C TNPO1 CD84 VAMP4 SLC71A2 TMEM170A ENY2 SLC16A4 FBXO10 TSPO GAS2L3 HYPK KCTD10 MAN2A2 STRN3 UBL3 SH3BGRL3 CSPP1 TARS1 EXOC5 CXCL16 TBC1D22B ERLIN1 FOXK2 HGF NCBP3 RAB18 DNAJC15 RPS6KC1 NME2 ELL2 SLC29A1 TMOD3 MRPS6 MAX ARMC9 VEZT UQCRC2 SETD4 ZNF790 ABCD3 AGAP3 PPARGC1B ATP13A3 NLRX1 FCER1G TNFSF13 APOE KTN1 FLNB MORF4L1 LGALS1 KIFC3 NT5C ATP6AP2 BNIP2 TTLL11 PHC2 SEM1 PDXDC1 SLC41A2 DYNLRB1 ANAPC10 FCHO2 TMEM50A EIF3J PLAUR ZRANB3 JPT1 MTRF1 PGM2L1 OMD DNAJC8 PSMD4 ST3GAL6 CATSPERE NOL7 GINM1 JKAMP VDAC1 GNS ATP6V1D SLC25A13 ZBTB25 HACE1 TRIM37 TCP1 NECAP1 OSBPL1A GTF2H3 ALDH3A2 JADE1 RAB4A NAT9 TMTC3 IGF2R PLIN3 CYP20A1 CSTB ZNF490 DSE COPG1 LEPROT SGCE VPS35L EFL1 MYO1H PDE5A YME1L1 ACTR1A FLII RGS1 ACKR4 GNL2 CEP295NL ESF1 FGR TIPRL DENR LEMD3 CISD2 TTC23 PTBP2 SEPTIN9 HMGXB3 LRP12 EIF2B3 FNDC3B BCKDHA DYRK4 TIMM17A RABGEF1 ITCH B3GALNT1 WBP4 MNMIP1 IFI30 CLN5 EMC3 INSYN2B NAA50 DEDD CR1L CEPT1 SERINC3 TEX2 VPS41 WDFY1 PUS7 REC114 AGO1 CHST11 POLD4 THUMPD3 CDC26 NEK6 TSPAN31 NMD3 GPRIN3 GNA13 DENND4C ACOT9 CAST GABARAP ANXA2 BMS1 COX15 LDHA UBE3B DNAH14 PSMA4 LAMP1 LRRFIP2 GALC HEXB GLA LMAN2 SLC22A4 MTCH2 APC PHC1 HSP90AA1 LRRC28 EIF4G2 SIGLEC9 PWWP3A IPO5 CEBPB SCD PSMD7 UBTD1 RPL31 SLC19A2 FXR1 UQCRH RPS9 LRRC7 VPS11 PRKAG3 HTRA4 COXFA4 YBX1 USO1 HDHD5 VAMP3 CLMN BLOC1S2 RIOX2 AK2 SIL1 CAMLG DNAJC3 LARP4B SNRPG BPNT2 CLDN20 CPLANE1 PAIP1 REDIC1 SOAT1 ITGB8 RPL7L1 COPA RNF217 IFITM10 ATP6AP1 SLC15A4 IFNAR1 EIF2AK3 SLC68A1 DDIT3 IFT43 ABHD12 MTHFD2 DLEU7 C1orf159 NEURL1 PSMC1 CD276 RAB6A PRRC1 CALR INPP5F GUSB SLC15A3 TMIGD3 ASTE1 CFL1 PDXK LSM7 ASPH SRI IFRD1 RUVBL1 ODR4 TTC7B ATP6V1G1 CHSY3 MAP4K5 SDC2 CDV3 SYNCRIP ATOSB GPX4 HORMAD1 NBEAL1 CHMP2B ACVR1 RASGRP3 ANGEL1 OTUD6B KCNE1 LATS2 BBS4 ESD CFAP92 ARPP19 SNRPD1 CLHC1 VPS50 LIN54 FBXO38 RMDN1 TBCB CEP170 FNIP1 TUBB6 VAMP7 MYADM PLA2G15 SERPINB8 C5orf24 RRAGC PSME4 TEX10 EMC2 TMEM184C MTMR7 PTRH2 SLC25A33 FAM199X SH3RF1 RASSF8 SAMSN1 FGFR1OP2 COPS2 ABCB10 YARS2 ANK2 PFDN1 MYO9B GOLGA5 SLC35B3 ATP1A1 ANKRD10 COPS6 NEK11 TFRC UBTD2 ZNF267 AKT2 WDR83 UBE2R2 SMYD4 ATP6V0E1 KIAA0232 SLC16A10 LSP1 SPG21 AKR1B1 CBR4 TUBGCP2 COL10A1 UBE3A ZSWIM9 FHAD1 GBE1 ST13 SEMA3C ITGA3 ABI1 NUPR1 SPAG9 SLC22A15 ATL2 ITGB1BP1 OLR1 OGFOD1 GRN RNASEH1 MON1B PARP6 ZCWPW1 GLRX SLC30A6 DVL3 PLEKHA5 CSNK1G1 GEN1 VRK2 MTG2 LRRC4 TNS3 LYRM2 CD9 PNO1 ATIC C3AR1 FECH MMADHC TAF12 MLX MFSD12 SMS KCNK13 ITGAD ACTR10 NANS TSHR NDUFA2 SORBS3 DDB1 TXLNA CCDC171 CPEB2 ZC3H7B CDR2 PPARA NIT2 MEAF6 FAM217A GPD2 MCOLN1 NFKBIA ATF3 TRAPPC13 CTSD ST14 UCHL3 AFG3L2 SPNS1 INO80 NLRC4 HCFC2 METTL5 SPIRE1 IL18 GCLM SPRING1 TMEM63A ARSG ERO1B SASH1 KLHDC2 CTNNB1 HSPH1 BLZF1 HMGCS1 ARL17A PLEKHA3 MT2A TCEA1 BAX CEP20 UBA6 TREM2 CDCA7L PRLR FEM1B LPAR1 TMEM192 NFE2L2 TMEM135 DCAF13 SLC25A3 TOPORS COX18 AP1S2 CDC42BPB SLBP KIF16B CLIC1 SPDYE5 DPH5 CSNK2A2 EYS TFCP2L1 TGIF1 TPM4 ADH5 TTI2 BCAP31 HADH LRRC69 SRSF10 ATG7 SEPTIN10 AGO3 CXorf38 DUSP16 ZYG11B FDPS SLC27A1 CNTLN LPCAT3 DNASE1L1 VKORC1L1 NEDD4L BCL2A1 CD109 RHEB FAM53C CTNNA1 CALM2 RAP2B DPH1 PSMA3 TMEM120B FKBP14 NFXL1 EDC3 TRPM7 SS18 CCT8 CUL4A GGA1 TMX1 ARHGAP17 GNE SEC22B NPTN JOSD1 MED29 ZC2HC1C NDUFB8 SP1 HSP90B1 CTIF GATB TP53BP1 AKR1A1 IGSF6 AAMDC TUBA1A SUPT7L PCNP KDELR2 GTPBP8 STPG4 ME2 CEP68 ARHGAP10 MAML2 ASTN2 SPATA1 BASP1 HECTD3 HDAC6 LRP1 PARVG FYTTD1 IPPK FMO5 IRAK1BP1 PDCD2 DOP1B PDCL WBP11 HS3ST2 ANGPT2 PTPMT1 MRPS11 LTBR LILRA6 HIF1A ERGIC1 PNKP CCZ1 PALLD CLPTM1 RBMS2 SFXN4 TMEM50B EIF1 VIM PCNX4 UBAP2L ATP5MK STX7 SPATA7 TEFM FOXRED1 SAT1 ANAPC7 MAP7D1 TTC1 FASTKD1 TRIQK PNRC2 EPHB2 COPS4 SLIRP GRAMD4 PUM3 DICER1 PACC1 NUDT4 DNAJC25 MTUS1 METTL8 WIPI1 STK3 HLA-DRA KIAA2013 KANSL3 ARMCX3 FGGY SCP2 EPRS1 VCP PPIP5K1 DDX21 CDC16 ACSM3 EIF5 TAF13 PDSS1 GGA2 TMEM163 TMEM209 DESI1 CTSB SLC11A2 B3GNT5 SLAMF8 PLD1 C10orf88 JRK GLIPR1L1 HIVEP1 CIPC ZNF605 ZNF566 STX18 CLK2 PSMD8 MTMR4 LTA4H UBR3 FNDC3A SWAP70 RHOQ PEBP1 CAND1 INTS12 GTF2F1 HDAC3 MPP1 TDP2 TOR1AIP2 TASP1 KHSRP SEC31A MROH7 ZNF302 GTF2E2 TMED10 ARL13B ZNF438 DYNLL1 SH3GLB1 ZFP64 MR1 HPS1 RDX GFM2 YIPF5 CLTA CEP89 ATP1B1 OSGIN2 TMBIM6 NDST1 MAPKAP1 ZNF528 SRSF3 DYNC1I2 ZBTB34 ARHGAP12 ALDH2 GCLC PTBP3 ATXN2L INSL6 SAMD4A DDX18 AP1AR DRC9 SMAD4 TMEM33 XPOT CCNJ CAPRIN1 RAB20 SPTLC1 TXNL1 MTPN PSMC6 EXOSC1 TFEC CENPC ATP5MC3 CD81 ERMP1 SIPA1L2 COQ2 C8orf76 MSH3 ACADM SGMS2 ENTR1 RWDD1 TSC2 SFXN5 KLHL24 ARL6IP1 ACTN1 NR1H3 SH3PXD2B TLK1 NMRK1 GFM1 DPF2 SPART DDX24 CRTC3 TMEM267 SLC43A3 TNFRSF14 FAXDC2 NDUFS1 SCRN3 RASSF4 SMG5 ATF4 HYCC1 MAP4K3 SH2B1 HAGHL SLC39A11 COG7 SPSB1 BZW2 SLC25A29 SPHK2 NPC2 MIPEP SLC35G2 IPO7 SNX30 MS4A7 SESTD1 WDR47 CBLL1 KIF1B CFDP1 GK SLC26A11 SKIC3 ATAD1 RMND5B IFT25 GTF2I SYF2 SEC61A1 CC2D2A COMMD2 GGCX TUBGCP5 UNC45A DRC2 GDAP1 SCCPDH SNRPB2 MAT2A UBR5 NCBP2 FPR1 CPVL UIMC1 LARP1B HPCAL1 CHMP5 RAD52 ATP6V0C SLAIN2 C1QC SGK3 INO80D ZBTB17 VPS4B PLEKHM2 SNTB1 MAP3K4 RRBP1 ARID5A DHRS7 JHY CERS2 GPSM2 MTMR2 PTGR1 LRRC41 RELT BACH1 PTGER4 SUGT1 MFHAS1 RTTN RMND1 TMEM117 ANKDD1A PUS10 WDR43 COPB1 CCDC9B VDAC2 AFG2B PHAX DOCK3 SLC25A36 HTRA1 EDEM2 TYW1B MTREX OSER1 ANP32B DYNC1LI1 TNKS2 AP2B1 LARP4 PGD TIMMDC1 GTF3C1 NAP1L1 PIK3CB RNF121 HNRNPK MCMBP DLD RPE NDUFB1 SLC35B4 KATNIP CELSR1 CADM1 FBXO7 C3orf62 LILRB3 ZC2HC1A INTS7 ZZZ3 DNAJA2 TBC1D7 AP4S1 GIPC1 SAMD8 ARFIP1 PPIA RHOA NDFIP1 OSTC CTSL DOT1L ALG5 POGK CHP1 RBBP8 XRRA1 LGMN RPL4 MMS19 RIT1 ZCWPW2 DDX31 ZNF589 MRPS21 CCT4 ANKDD1B PTPRO SMC6 UBA1 SLC6A6 FARSB GNL3 LDLRAD3 DHX34 ETNK1 MYO1E PFN2 NUP58 NDUFA11 CEBPZOS SMARCA5 RINT1 ADCY3 VASH1 ZNF841 XIAP AIMP2 MCFD2 TNPO3 INKA2 S100A10 IMPA1 UGGT2 GPNMB GBA2 SLC35E3 PNKD MAPK6 MOSPD2 MYO9A AFG1L DHDDS RASL10A SIRT3 FABP5 ZKSCAN8 ZNF561 TALDO1 ANKLE2 HSD17B14 SGPL1 ST7L PRKRA LPXN SPATA21 CDKL3 TIGAR CERT1 OXA1L STRBP TDRD9 CP PITPNB UFSP2 HMGN2 AKIRIN2 LTAP1 NCAPG MGST3 LRRC74A SSR3 FNIP2 CCDC137 IQSEC2 ATP6V1C1 PPME1 NOTCH2NLA FLCN TFIP11 CFAP97 P2RX7 KPNB1 SNCA SMARCE1 VTI1B DNASE2 FHIT ID2 ARF1 LARP1 UFM1 XRCC6 IFT54 TPD52L2 DOK3 CEP95 DNM1L NME9 ZNF410 UBC CDS2 SNX24 VPS37C ECPAS FCGR3A TMEM179B SKIC8 PDIA6 EZR MPHOSPH10 TMEM138 CTSZ OPA3 TPRG1 ZYX PLBD2 YWHAZ UBN2 SMCO4 CCDC125 ATP6V0D1 C1D AMZ2 TMEM126B ATP6V0A1 MKRN2 EEA1 CALU PLXNA3 PDHX CCDC93 STX2 LPL BHLHE41 MAPK10 PLXNC1 STRADB FAM219A USP49 AMDHD2 PPRC1 SAR1A MEIKIN NSRP1 MYO1D FKBP2 NELFCD GORAB SLC17A5 SREBF1 FAIM HNRNPLL CXCR4 KATNBL1 LGALS3 CREB3L2 HHAT PSME1 SUSD1 UNC50 MPDU1 CPM CLOCK SMIM14 SLC18B1 NUDT9 TMEM43 ABCF1 RIOK1 GABARAPL1 TATDN1 RBBP7 RAB3GAP1 RABGAP1 MRPS18C GNG10 STEAP1B MBOAT1 RNLS GNPDA1 EIF4A2 UGP2 PTPN11 CD300LF SIRPA CORO2A TMEM41B TUBGCP4 TSC22D2 PLXNA1 EIF4G1 CAMK2D ARG2 TRIM13 RAPGEF2 NFE2L1 FRG1 TMED9 FERRY3 PSMB3 NAGLU ARFGAP3 GANAB HAUS2 NOTCH2 MAP3K13 IER3IP1 MERTK WDR7 RBM47 GRINA ADAM17 IQCK LYZ ADAT2 DOCK4 PPP2R3C YWHAQ FAM151B SPTY2D1 IFNGR2 GPATCH2L GOLGA3 TRAPPC3 PPARD POLR1C RHBDL2 RAB1A ZBTB41 ILK LACC1 TDRD6 NLN RTN3 ALOX15B AZI2 CAMSAP2 CARD14 SLC16A3 MMP2 TMEM51 MTMR12 ATF2 SLC30A4 NUS1 EVI2A PDE1B ZC3H14 DDI2 UBA2 PKM RECQL BNC2 HECTD1 ACBD3 RTN4 RNFT1 CASP7 SLC5A3 MCF2L2 MAP3K12 ATF7 GPI ZBTB24 BTG3 NUP88 SCRG1 NDUFB2 MAP4 ABL2 RUSC2 EIF1AX PRKCE MCOLN3 ZNF717 CORO1C SPP1 MAFG SMPDL3A DEUP1 ELMO2 PPM1M RAB3GAP2 DHRS9 HSBP1 ATL3 YIPF6 WARS1 ACOT11 HP1BP3 TLN2 HNRNPAB NHLRC3 CTNS ZNF84 DDX1 PLEKHA2 TSEN2 RPN2 SSC4D EMP1 MANBAL HADHA FHIP1B TBC1D16 PAXIP1 SLC11A1 UQCC5 IFT80 ARCN1 CHCHD6 TOMM20 TG PAQR3 CANX SLC1A3 ZBTB43 TMEM39A TMEM9B SUMO1 PIGA COPS8 ANKMY2 HEXA ATXN2 SIRPD NIBAN2 AIFM1 HMOX1 URB1 PLEKHB2 EIF4EBP2 EIF4B RARS1 VPS37A IL4I1 NUMB KANSL1L PSMA7 STS RPS27L CDYL2 FDX1 SLC16A6 SQOR ABHD2 CYP27A1 SERINC1 ATP2C1 SLC31A1 CYTH3 ASAP1 CHMP4B TIMM9 BTBD1 ATP5PB FAM219B CYREN SLC20A1 ACO1 EML4 SLAMF7 PDAP1 CNDP2 CCDC85C RAF1 PACRGL CHM KCNAB2 GOLGA2 LHFPL2 ATP6V0B RNF6 HOMER2 CAPG RAB5C SPMIP2 ATP5MJ UTP18 FGD6 LRRC39 RASAL2 RAD23A TMEM255A CCDC90B TRMT10B KLHL28 GADD45B OXSR1 CHRM5 FANCL TUBB TSPAN14 RAB10 ANKRD6 INSYN2A PRKAR1A MTX2 HMGN3 CCT3 KPNA1 SON SECISBP2L RAB37 BBS1 GNB4 NPC1 COX6C GARS1 SLC8B1 KLHL6 SLC25A24 SCO1 ARMC10 CAMSAP1 KATNAL2 PCBP2 P2RX4 FUCA2 DENND5A PI4K2A TAF5L LEPR PBDC1 EMC7 SIGLEC7 SH3RF3 KMO MYOF MBD4 KCTD7 CLCC1 PLD3 HSPD1 NDUFAF2 DARS1 CEP83 NSMCE2 SEC24D LXN ACSL3 C2CD3 CD46 MAP1LC3B MFN1 PPP4R1 MPV17L HSPA5 SURF4 LMO7 SHOC1 FMN1 UBR7 CTSS ZBTB4 ETFDH NIPSNAP3A LNPK FAM76A AMFR RAB9A PLBD1 PITPNA BMF PEX1 RAD1 PIGF CALCOCO1 PAPLN SELENOS EFHC1 EPB41L2 ZNF316 KCNJ5 TRIM33 PSMD14 SETMAR SLC9A6 ATF5 CNBP SMAD7 NECAP2 VPS33B FBXO25 EMG1 ATP11B DDHD2 ZMAT3 DCTN2 RAD51AP1 CPQ MROH1 DRC3 PPARG PARK7 UBXN8 SERP1 IDH3G TRIO PINX1 SLC25A19 ATG12 COX7A2L RAD23B CCNYL1 PPIB COIL TMT1A CD36 MBTPS2 PSAP ANKRD42 RMDN2 MRS2 MYL6 SLC38A6 DCTN4 KIF13A SCARB1 ADGRG2 DBI DLGAP1 MRPS25 CCNI EMP3 DONSON ANO5 TREML1 PSMD11 RARRES1 QDPR SLC31A2 PSMB1 ADAM10 STX6 SPCS2 FBXL2 ANO10 RIPK2 BCAP29 NDUFB9 ZNF385A HPS3 MTHFD1 DNAAF4 DNAJC24 ENTPD5 ELOC WDR19 EHHADH ARID5B GTPBP2 TM4SF19 PWP1 SOCS6 TBCK NCEH1 TNFRSF21 CAMKK1 WASHC5 BCL2L13 NKIRAS1 PLXDC2 PDE8A IBTK FAM20C NCF2 NFIC STRAP GLRX3 TANC2 MMD MRPS35 FEM1C PHEX ALCAM ZNF664 ARPC5 USP40 TOB2 IARS1 GNA12 RASGEF1B CEP76 SGTB MAGT1 AGBL3 WDR11 INPP5A SDCBP ZNF804A CTSH PLK3 TLE3 SHOC2 CPNE3 SCIN LILRB4 CDK18 ZNF569 RNF111 STX12 HDGFL3 PSMC2 PCCB PITHD1 PIK3R1 GAREM1 KCNIP4 SPINT2 CMTM3 DRC8 EFCAB13 SLC25A43 FBXO22 PPP4R2 PTPN9 CELF6 SANBR ACOT13 VWA8 HINT1 TPP1 TCHP C22orf39 HMGCR SNX5 LRPAP1 EPM2A MITF PALS1 ZNF433 RSRC1 UNC13B FIG4 CARHSP1 C1QB RUFY2 SUMF2 PTPN1 PDE4DIP PPP2R3A FRMD3 MORF4L2 MBIP C5orf58 CHKA ZNF235 UCKL1 YWHAG AHR UBAP2 MPZL1 NTAQ1 SLC47A1 METTL14 HSD11B2 POMP TBCCD1 TMED2 ZFYVE26 TXNRD1 PSMB2 EIF4E HPS4 MAPKAPK5 PCSK5 NIPSNAP2 PIK3IP1 RBBP4 PGM3 DMXL1 ECM2 TNS1 ZC3H12C NABP1 STOX2 CEP57L1 FABP4 METAP1 PLEK ACP2 ARPC4 RBM8A CBR3 SMG7 GLUL P4HA3 FMNL2 ITPA EDDM13 ZNF124 BTF3 LIPA TCIRG1 UBE2J1 NUP85 SLC25A40 PNPLA6 TRAF6 MICU1 HPSE SATL1 TP53BP2 PCMT1 SUMO2 GCFC2 ECD HTR2B SCARB2 PLA2G7 ARL6IP5 SNX1 SEC23A GRIK1 HMGCL CCDC88A HDLBP KCP MINDY2 MARCHF5 ASPN ZFAND5 TRDMT1 PBRM1 SPIN1 TTLL4 VMP1 NPL MLANA LRRC57 TFEB APBB1IP SRP19 CNEP1R1 ITGAV QTMAN HPS5 NPM1 IQCH HAMP BRIX1 CRY2 FLVCR2 LSS APLP2 PPT1 MTHFS CCDC47 PCCA SGK1 IRAK1 ARHGEF7 DRG1 SRC CD83 ADK ZMIZ1 C1QTNF7 NFU1 MGAM PKD2L2 MICAL1 ARL8B MAPK1IP1L LGALS9 ERAP1 CSGALNACT2 RPS6KA2 TOM1L2 POR PTPN12 SIRPB1 GALM USP22 TIMM22 ME3 PLIN2 ACAT1 TGFBR1 TRPV4 DCBLD1 SLC3A2 TRAM1 STARD3NL SLC29A3 KCTD9 PLCL1 ARIH1 CCNG1 SOCS5 SLC9A7 TSGA10 PMPCB UAP1L1 ERO1A MLH3 ITGB1 ZCCHC14 RPA3 HGS TSC22D1 CD63 PLSCR1 KIAA0930 RCL1 ENO1 RNF19A MTPAP POMZP3 ATG14 USP31 FBXO9 PHF6 PINK1 USP45 EIF3K CEBPD DCSTAMP CRTAP SUCLG1 CROT CLDN14 GAA PSMD2 GM2A ACAA2 GPCPD1 ATP6V1B2 NOL11 RABL2B GPS2 EIF2S3 HM13 TSC1 ANKRD40 EIF2A ERCC6L TDG TMEM87A POLG ZNF565 DHX29 USP12 ZNF24 TMEM266 BRI3 UST UBXN2B TBC1D12 CBFA2T2 TMEM53 HADHB PTPDC1 VPS36 HAVCR2 ULK2 EVI2B ZNF627 HDIP1 R3HCC1L CD72 TRMT11 EIF5B ATP5ME SLC75A1 P4HB RBM3 SYCP3 ACP5 AQP9 PSMG2 WSB2 SLC38A7 CREBZF MXI1 SPAG7 PABPC4 IP6K2 ALG11 TSPAN4 SLC25A32 GNG5 JAKMIP2 AFF4 NEU3 TULP4 GOLT1B FAM50A TBP CDKL1 OTUD4 TBC1D23 INVS CTSA PDIA4 RSRC2 SLC30A4-AS1 SNRNP27 UQCC6 UBA5 MFSD1 SPATS2 NDUFA13 E2F4 TMBIM1 EIF2S2 DUSP11 RPF2 DZIP1L COX4I1 FSD1L PEX6 LNX2 RRP15 VAC14 DALRD3 S100A11 TXNDC11 MGLL UFD1 CPA6 ATP6V1F CASP6 OMG HACL1 METTL4 SPPL2A GTF2IRD1 ENOSF1 ACER3 PLOD3 DHX40 ARHGEF11 VDAC3 CCDC12 CGGBP1 RAB7B LSM6 UTP20 SH3PXD2A TESK2 CLIC4 ATP5MG DMXL2 C2orf76 PAICS LONRF3 SLC17A9 MGAT1 PLAU APOOL MREG UPP1 DDOST PSMD1 BORA SLC13A4 FAN1 POLI SLC36A1 TXNDC9 PPFIBP2 NR1H2 BIRC7 RPRD1B RMC1 LASP1 RNF13 DNAJB6 RABL3 PDCD6IP NADK2 FTH1 HSPA4 AZIN1 LYPLAL1 BRD9 PSMB7 SSBP1 RNF19B SAMM50 TOM1L1 WARS2 NBPF1 EIF1B KIF5B COPB2 ACACA APOC1 CCS AGL NUCB1 FARP1 ZNF692 NDUFS4 DEMA1 BLMH SERINC5 LRRC40 ASAH1 NDUFA12 SNX4 BAIAP2L1 FAM177A1 ASPHD1 SLC35F6 COPS5 RRN3 NUF2 TWSG1 KATNAL1 PPP1R37 ADAM9 LRGUK HARS1 ERC1 CDC5L SLC35D4 POFUT3 KCNMA1 QTRT2 RPF1 SDHB TPGS2 EMC10 ALK TOMM70 ZNF331 PLEC RGCC CEP152 MFSD2A PAPSS1 BICD1 UBE2A SDCCAG8 SLC38A2 ANXA5 CLCN7 AHI1 RHOBTB3 GORASP2 ASB8 PLEKHF2 NPRL3 TFG PC FPR3 UGCG SHB SLC23A2 SERBP1 ANOS1 RNPEPL1 PHTF1 USP30 B3GLCT MPC1 HK1 CDC73 TP53I3 MCU NOCT DUS2 CATIP EEPD1 LAPTM5 PDIA3 PDE8B VCL MACROH2A1 CSNK1E RAB5IF UBE4B RSU1 PANK3 LITAF TP53TG5 ZNF337 MSR1 DHX32 SAR1B ABCG1 ARHGAP31 RAB32 SENP2 DCUN1D4 DNAI3 TAX1BP1 COMMD9 SNF8 C1orf54 CPEB4 LDHB RAD17 METAP2 ZNF322 KCNC1 ITGB5 IFT122 ERLEC1 TBC1D20 ZNF10 KYNU CRYBG3 GLUD1 WASHC2C RNF185 ACTR3B PPM1L NBPF26 SLC35A1 ACTR3 PDP1 MYO10 TOM1 IKBKE DUSP10 SLC9D1 REEP5 TTC33 SEC61B CEBPZ MTHFD1L PBX3 DLGAP4 FAM20A ZNF814 HIBADH IDNK MRAS UBE2Q2 KLF6 LIMK1 RNH1 USP14 GLDN CAAP1 GPR137B MAP3K20 SEPTIN7 TTLL5 MARCKS IRF8 LSR PIM3 TBC1D30 CAB39L AVEN RAB7A COX20 CIAO2A CCR1 FBP1 HBP1 BBS5 G3BP1 NPEPPS TOR3A SEC62 SHFL DARS2 SPAG1 PPM1G OGN FTL IAH1 ANAPC4 MAFB TBC1D8 SERAC1 NAGK SEC23IP PROS1 RTF1 ALDH3B1 FBXL13 SETDB2 TUBA1B MLLT10 DOCK1 PYGB TTC8 CIZ1 PGK1 ATOX1 MIMS1 MAP3K2 NUP155 SCPEP1 TAF1B MKRN2OS ATP2A2 DNAJC9 BHLHE40 BCL2L2 LRCH3 ZMPSTE24 NAPA UHMK1 C9orf72 FLNA TMEM106B USP54 AP3S1 REEP3 PNPLA8 PMM2 NAA30 ABCB8 B3GALNT2 ACE RDH11 ATP6V1H TAF1D DTWD1 CCDC77 SORT1 SCFD1 NBN GPN2 IDH3B IDH1 MTBP VPS26A EP400 EEIG2 CDCP1 RIOK3 RRAGD ABCC5 CHORDC1 STX4 H2AJ HS2ST1 CD164 ELMOD3 ATP8B1 EAF1 B3GNT2 POLR2A MAST2 SETD5 RAPGEF1 EXT2 DYSF TDRD3 YWHAH MSH6 ABL1 PRPF39 DRAM1 RENBP ZBTB21 ABCA1 SLC26A5 GSTCD BTD DHRS3 PTOV1 EPAS1 ARL8A ZRANB1 AMZ1 IL7 TTL JUN TRIB1 SLMAP ARF4 TBC1D2 AGPS ANKH SSR2 MRPS16 SMAD5 TRAPPC11 ERMARD NAA20 AARS1 ATP6V1A DST PSMA6 CCNG2 RSPH3 ZCCHC4 FRRS1 RFX2 FBXL3 EPG5 ABHD16A ATP9B TMEM59 LACTB ANXA11 SMIM3 ZBTB5 THOC7 ACAD11 TMEM184B IMMT L3MBTL4 AGPAT4 AP3M2 SEC22C MRTFB GSDME PLAA B4GALT5 PDCD10 NT5C2 NCKAP5L SLC12A6 ABLIM3 RNMT CHML HAUS1 LSM12 MUS81 USP11 CD68 MPHOSPH6 CLIP4 ATP6V1E1 GPR180 TYROBP ABR CLN6 KRAS MACC1 EMC1 CDK14 ASRGL1 NHSL1 GRB2 PGP NSMAF TMEM38B FAT2 C5AR1 SCAMP1 VAPA CHIT1 DAPK1 CREG1 DCAF6 UBE2E2 TMED5 KLHDC8B ANKRD50 RNF103 MTFR1 ATXN3 ST18 LRRN3 DGKH SFXN3 LZTR1 SENP3 CBLB ECHDC1 MYCBP CREBRF FKBP15 KLHDC3 SCTR RUFY3 MINK1 ACSL1 HNRNPA1 URM1 CCDC57 WDR91 ZNF875 CFAP36 ZFYVE16 MRPS5 GPC4 RIMKLB PRCP KPNA4 ATP5F1A CYP51A1 FBXO30 GCNT2 ZNF622 GFPT1 RRAGB PLEKHA8 TMEM144 KDSR YTHDF3 BMPR2 CHEK2 TMEM140 GREB1L ARF6 CDC50A NRBP1 HK2 ERI1 BTBD8 CAPN7 TBC1D17 GAPDH CCNH NARS1 NME7 FTSJ3 BZW1 ELMOD2 ANKRA2 DOCK7 BCL2L1 VEGFB DPYS HNRNPH3 ZNF585B ABHD6 PPP2CB GNPTG PAFAH1B2 CKAP5 NRP2 IFNLR1 ENO4 LHX4 NOPCHAP1 POLR1D NRDC SLC7A1 TM2D1 MYDGF SHTN1 MMP19 SQSTM1 CLIP1 SRD5A3 SYNC ACVR1B ZFYVE1 AP1B1 WDR1 MED10 CRLS1 NRAS ANKS3 STT3A CHD9 GOLIM4 OLA1 CYSTM1 CEP162 TKT ALDH1A1 SLC1A4 SARS1 ITGAE PRKCSH ATP10D KNOP1 TRNAU1AP MRPL42 DNAJB12 WDR12 WASL TSTD2 PLPP3 NADK GDF11 FAM234A NIPA2 UPF3A CMTR2 SLC60A2 MTCH1 STMP1 LRIG2 ADARB1 DDHD1 ABCC3 LAPTM4A BCL6 SERF2 BRCC3 FKBP3 SLC35F5 PRDX1 TIMP2 XPO4 PRR5L DCUN1D1 TIPARP CCT5 GLRX2 BEST1 RALA PADI2 M6PR BAIAP2 CMPK1 PKD2 SLC51A PDLIM5 CDH23 CRY1 CLN8 VAMP8 PEX14 CBX1 RALBP1 RER1 CCDC146 MRPL19 RBBP5 SND1 SDS SAP30BP CHTOP SUPT3H MDM2 ABCB7 ZDHHC21 PGPEP1 PNPLA3 CNIH4 AP3M1 MTRF1L CD22 GSR DCAF10 KCNA2 ADAMTS2 GLIPR2 SRP9 VPS8 YBX3 RGS12 DNTTIP1 ASB14 UBE2Z ABI2 CCL3 ARL6IP6 HSD17B4 RMDN3 BSDC1 SNX10 NRIP3 MYO1C GMFB CEP290
Column: 41467_2025_62964_MOESM10_ESM.xlsx-Macro18-gene

Paper: PMC12375038 (part 15 of 17)
